Paper: PMC11631828
Gene lists read by software from the paper's tables and supplementary files (Rummagene). Names were converted to human gene symbols, whatever the organism studied; row order is not kept.

Column: SJI-101-e13427-s001.docx-0-Antibody
Genes (13): BTLA CD14 CD19 CD22 CD24 CD27 CD38 CD80 CR2 CXCR5 FAS FCER2 TFRC

Column: SJI-101-e13427-s001.docx-1-Antibody
Genes (6): CD14 CD19 CD27 CD38 CD40LG CR2
